Paper: PMC12208544
Gene lists read by software from the paper's tables and supplementary files (Rummagene). Names were converted to human gene symbols, whatever the organism studied; row order is not kept.

Column: jci-135-189266-s137.xlsx-genes_se_incLevDiffPosp1-Genes_alternatively_spliced_in_non-responders
Genes (34): CASP2 BOLA3 CCNI CLINT1 CYRIB HNRNPD HERC1 CTSG UBE2D3 UROD RACK1 SYNGR2 TNFRSF1B RPL24 USF2 RPRD1B PTP4A2 IFT20 NONO ADGRG3 EIF3E RPLP1 RNF19B GOLGA4 TFRC ADAM9 FCHO2 PIP4P1 GATA1 CEACAM8 STAU2 ATG14 SRGN EIF2S3
